Paper: PMC5587588
Source: Rummagene, which extracts columns of genes from supplementary tables. Genes are given as human symbols even where the study used another organism, and not in the table's order.

Column: 41598_2017_Article_10635.nxml--Antibody
Caption: using Western blots developed with monoclonal antibody RL2 that recognizes global O-GlcNAcylated proteins (Table **1**)  Primary antibodies used in this studyO-GlcNAcGLUT1GLUT2GLUT3GFAT2OGAOGTβ-actin
Genes (5): OGA, OGT, SLC2A1, SLC2A2, SLC2A3

Column: 41598_2017_Article_10635.nxml--Specificity
Caption: using Western blots developed with monoclonal antibody RL2 that recognizes global O-GlcNAcylated proteins (Table **1**)  Primary antibodies used in this studyO-GlcNAcGLUT1GLUT2GLUT3GFAT2OGAOGTβ-actin
Genes (6): GFPT2, OGA, OGT, SLC2A1, SLC2A2, SLC2A3
